Paper: PMC11308183
Gene lists read by software from the paper's tables and supplementary files (Rummagene). Names were converted to human gene symbols, whatever the organism studied; row order is not kept.

Column: djae070_supplementary_data.pdf-4-CD19
Genes (5): CD1A, CD1B, CD1C, CD1D, CD1E

Column: djae070_supplementary_data.pdf-7-ICAM1
Genes (9): ICAM2, ICAM3, ICAM4, ICOS, ICOSLG, IDO1, IFI16, IFI27, IFI35

Column: djae070_supplementary_data.pdf-8-KLRB1
Genes (6): KLRC1, KLRC2, KLRD1, KLRF1, KLRG1, KLRK1

Column: djae070_supplementary_data.pdf-10-TLR2
Genes (18): TLR3, TLR4, TLR5, TLR6, TLR7, TLR8, TLR9, TMEFF2, TMUB2, TNF, TNFAIP3, TNFRSF10B, TNFRSF10C, TNFRSF11A, TNFRSF11B, TNFRSF12A, TNFRSF13B, TNFRSF13C

Column: djae070_supplementary_data.pdf-11-TNFRSF4
Genes (10): TNFRSF8, TNFRSF9, TNFSF10, TNFSF11, TNFSF12, TNFSF13, TNFSF13B, TNFSF14, TNFSF15, TNFSF18

Column: djae070_supplementary_data.pdf-36-Gene
Genes (12): ATG7, BCL6, CD99, FAS, LAMP1, MICA, NFKB2, PLAU, PTGDR2, RELA, TNFRSF4, USP9Y

Column: djae070_supplementary_data.pdf-42-CD70
Genes (7): C1QA, COL3A1, ITGA5, LAIR2, MAPKAPK2, SBNO2, SLC11A1

Column: djae070_supplementary_data.pdf-47-PVR
Genes (39): ANP32B, ARG1, BLNK, BST1, CCL18, CD24, CD244, CD44, CDKN1A, CFB, COLEC12, FPR2, GTF3C1, HLA-DRB4, HSD11B1, IFITM1, IFNA1, IFNA17, IL27, IL32, JAK3, MAP2K2, MICA, MME, MR1, NOTCH1, NRP1, PLA2G6, POU2F2, PSEN1, PSEN2, PTGDR2, STAT6, TAPBP, TICAM2, TLR3, TLR4, TNFSF10, VEGFC

Column: djae070_supplementary_data.pdf-49-CD74
Genes (7): ATG10, CD33, CD83, IL15, LYN, NOS2, TTK
